Paper: PMC5543444
Gene lists read by software from the paper's tables and supplementary files (Rummagene). Names were converted to human gene symbols, whatever the organism studied; row order is not kept.

Column: 12864_2017_3964_MOESM2_ESM.docx-0-Unnamed_1; 12864_2017_Article_3964.nxml--Gene
Caption: For each CPV, the probability of it altering protein structure was calculated using PolyPhen-**2**  Comparison of methods (PolyPhen-2 and CADD) to predict functional effect of CPVs. (DOCX 92 kb)
Genes (32): IL17REL, PPARG, C2, TYK2, BANK1, MMP17, MPV17L2, ZC3HC1, IL7R, KLRC4, SH2B1, RTKN2, NFKBIE, SLC30A8, LRRC34, LPL, MLPH, LOXL1, ANKLE1, THADA, WFS1, CD6, CFB, TUBD1, GIPR, KCNE4, TNFSF13, WDFY4, COL11A1, IL23R, IL13, PLCE1
